Paper: PMC12344443
Gene lists read by software from the paper's tables and supplementary files (Rummagene). Names were converted to human gene symbols, whatever the organism studied; row order is not kept.

Column: phytokeys-261-013_article-156249__-s001.pdf-0-Code
Genes (5): A4GALT, AMACR, PC, RGN, BLOC1S3
